Paper: PMC12107044
Gene lists read by software from the paper's tables and supplementary files (Rummagene). Names were converted to human gene symbols, whatever the organism studied; row order is not kept.

Column: keaf028.nxml-Table_2-Associated_gene
Genes (5): CSK, ICAM1, IL12RB1, PPARG, TYK2

Column: keaf028.nxml-Table_2-Target
Genes (6): CSK, ICAM1, IL12B, PPARG, SRC, TYK2
